Paper: PMC11348035
Gene lists read by software from the paper's tables and supplementary files (Rummagene). Names were converted to human gene symbols, whatever the organism studied; row order is not kept.

Column: pnas.2315759121.sapp.pdf-47-Unnamed_1
Genes (6): USP1 WDR20 USP7 ATAD5 WDR48 USP11
